Paper: PMC2938284
Source: Rummagene, which extracts columns of genes from supplementary tables. Genes are given as human symbols even where the study used another organism, and not in the table's order.

Column: ndt-6-343.nxml--Metabolism
Caption: not affected by food.55 The pharmacokinetic profiles of the newer antidepressants are summarized in **Table 2**  Pharmacokinetic properties of newer antidepressantsCYP1A2CYP2C9CYP2D6CYP3A4CYP2B6CYP2C19CYP3A4 CYP2D6
Genes (6): CYP1A2, CYP2B6, CYP2C19, CYP2C9, CYP2D6, CYP3A4
